Paper: PMC10763284
Source: Rummagene, which extracts columns of genes from supplementary tables. Genes are given as human symbols even where the study used another organism, and not in the table's order.

Column: 12967_2023_4805_MOESM1_ESM.docx-2-Gene
Caption: received. The human bladder cancer tissue microarrays (Shanghai Outdo Biotech Co., Ltd., China) including **1**  Additional file 1: Table S1. Clinicopathological features of 111 bladder cancer patients and the expression of PIGT. Table S2. The sequences of shRNAs/siRNAs used in the study. Table S3. Primer sequences used in the study. Figure S1. GSEA data analysis. Results showed the enrichment of A KEGG_OXIDATIVE_PHOSPHORYLATION, B HALLMARK_GLYCOLYSIS and C ALONSO_METASTASIS_UP peaks in subjects with high PIGT expression compared with low PIGT expression. Figure S2. PIGT expression in bladder cancer cell lines. A Expression of PIGT in 253 J, 5637, BIU-87, T24, SCABER, and SV-HUC-1. B, C Expression of PIGT in 253 J and T24 cells transduced with PIGT shRNA or control shRNA (shNC). D Expression of PIGT in BIU-87 cells transduced with PIGT overexpression lentivirus or blank vector. ***P < 0.001 vs SV-HUC-1, shNC1 or vector. Figure S3. METTL3, METTL14 and WTAP expression in bladder cancer cell lines. Levels of A METTL3, B METTL14 and C WTAP in 253 J cells transfected with control siRNA (siNC) or METTL3, METTL14, or WTAP siRNA. D Expression of WTAP in BIU-87 cells transduced with WTAP overexpression lentivirus or blank vector. ***P < 0.001 siNC or vector. Figure S4. IGF2BP1, IGF2BP2 and IGF2BP3 expression in bladder cancer cell lines. Levels of IGF2BP1-3 in 253 J cells transfected with control siRNA (siNC) or IGF2BP1, IGF2BP2, or IGF2BP3 siRNA. ***P < 0.001 vs siNC
Genes (8): IGF2BP1 IGF2BP2 IGF2BP3 METTL14 METTL3 PIGT SLC2A1 WTAP
